Paper: PMC8887137
Gene lists read by software from the paper's tables and supplementary files (Rummagene). Names were converted to human gene symbols, whatever the organism studied; row order is not kept.

Column: media-1.docx-6-siRNA_target_gene
Caption: for all proteins, with greater than 96% coverage in all input and IP samples (**Supplementary Fig. 1a**)
Genes (9): LAPTM4A HSPA5 UGGT1 LDHB ACE2 PSMD13 COXFA4 LAMP1 RPN1

Column: media-1.docx-7-siRNA_Target
Caption: for all proteins, with greater than 96% coverage in all input and IP samples (**Supplementary Fig. 1a**)
Genes (7): PSMD13 LAMP1 HSPA5 RPN1 LDHB COXFA4 UGGT1
